Source: Rummagene, which extracts columns of genes from supplementary tables. Genes are given as human symbols even where the study used another organism, and not in the table's order.

Genes (114): SMYD1, SLIT2, SLC6A1, IQCJ-SCHIP1, PTPRZ1, SORBS2, EDIL3, ADARB2, ZMAT4, GAD1, OLFM3, FEZF2, DCN, PTPRK, IL1RAPL1, ALCAM, CDH13, ITPR2, SPARCL1, OPALIN, PCDH9, ANKRD34B, TRHDE, SLC17A7, NOSTRIN, ERBB4, ID3, CNTNAP2, COL21A1, NECAB1, KLHL5, FTH1, KCNC2, CNTNAP4, NXPH2, GRIA4, GRIK2, KCNT2, SPOCK3, SNTG1, GPM6A, LHFPL3, CMTM8, ANXA1, NELL2, COL5A2, CBLN2, PCLO, ENC1, CHN1, GRIK1, THSD7A, PDE1A, SCHIP1, HTR2C, SERPINE2, RELN, RORB, MYZAP, SYT1, LY86, CALM2, VIP, TH, PAX6, COL6A1, PVALB, OLFM1, FSTL5, NXPH1, KIT, CELF2, CALB1, SLC1A2, CADPS, RXFP1, TMEFF2, SYNPR, CTNNA2, PDGFRA, COL22A1, CDH9, NDNF, RIT2, GABBR2, GRIA1, COL24A1, RGS12, LAMP5, SULF1, DPP10, ETNPPL, SCUBE1, ARPP21, PCDH7, CRYM, IRAG2, PCDH15, NTM, LHX6, NTNG1, OXR1, SPHKAP, CNTN3, PTPRD, TMEM255A, RIMS2, CDH10, CACNA2D1, LDB2, CADM2, NCAM2, SPOCK1, STMN1
Column: 41592_2024_2294_MOESM3_ESM.xlsx-Suppl_Table_3-Supplementary_Table_3_List_of_genes_previously_visualized_by_ISST_in_a_human_middle_temporal_gyrus_cortex_section

Paper: PMC11239506
